Paper: PMC8455923
Gene lists read by software from the paper's tables and supplementary files (Rummagene). Names were converted to human gene symbols, whatever the organism studied; row order is not kept.

Column: DataSheet_2.xlsx-Supplementary_Table_1-Unnamed_5
Caption: LCLs. All 229 MS risk SNP:gene pairs tested for eQTL associations are described in **Supplementary Table 1**  Click here for additional data file
Genes (201): B4GALT5, L3MBTL3, TAGAP, TNIP3, SMARCA4, RGS1, ADCY3, NGRN, DRAP1, RAD51B, VCAM1, ESPN, ADO, CD226, FUCA2, ETS1, CDHR3, CSF2RB, PHLDB1, HOXA1, NSL1, JADE2, JAK1, HDGFL2, CXCR4, NR1D1, WWOX, ASF1A, ZMIZ1, COPB1, GFI1, PRXL2B, PITPNM2, EXTL2, IQCB1, BCL9L, IFI30, SH2B3, STAT4, EVI5, MPV17L2, GATA3, CLCN6, UPK2, THEMIS, SLC30A7, BCL6, CBLB, UBASH3B, CAMK2G, MALT1, TRIM14, LBH, IRF5, BATF3, ZNF365, PLXNC1, PKIA, CARD11, RHOH, CNR2, ZBTB38, EOMES, LY86, CD86, KPNB1, ZFP36L1, STAT3, SLC6A16, JAZF1, VANGL2, TCF7, TET2, MYBPC3, NCOA5, ELMO1, ALPK2, RGS14, DDX6, SOCS1, NLRC5, SPRY4, CLEC2D, PRDX5, CD48, SYPL1, CD28, TRAF3, TENT4A, C1orf52, LCK, IL2RA, HBS1L, OS9, CD6, ARHGAP27, SLAMF7, CD5, JARID2, GNG2, CD40, MARCHF1, TBX6, CD58, LEF1, IL22RA2, TNFRSF1A, EXOC6, TYK2, HHEX, CMC1, IMPG2, GRB2, TOX2, RMI2, NDFIP1, IFNGR2, KEAP1, VMP1, PVR, RBM43, CD37, NPEPPS, MTHFR, LPP, CHST12, SAE1, IKZF3, SLC2A4RG, FCRL3, MPHOSPH9, INAVA, SOX8, CD200R1, SLAMF1, CCDC88B, IRF8, ATXN1, DIPK1A, MAPK1, PTPRK, RASGRF1, CCR4, MAP3K14, PPA2, INTS8, SLC9A8, ABI3BP, EPS15L1, ETV7, RCOR1, BCL10, ZBTB7B, UBXN6, FBXO48, ANAPC1, PTGER4, CTSH, MYB, AFF1, SYDE2, PHGDH, FCRL2, MERTK, GRAP2, TNFAIP8, TGFBR3, SP140, FRMD6, IKZF1, ENTHD1, ZC3HAV1, LRRC34, IL7R, KCP, FAM76B, RREB1, NCF4, CXCR5, CIMAP1B, SPRED2, PRR5L, LRRIQ4, PLEK, ZFP36L2, RBM17, PDE4A, LTBR, CLEC16A, BCAS1, BATF, SLC9B1, TNFSF14, RUNX3, TIMMDC1, TXK, TRIM71, PUS10, ZNF438, BACH2, FOXP1

Column: DataSheet_2.xlsx-Supplementary_Table_1-Unnamed_6
Caption: LCLs. All 229 MS risk SNP:gene pairs tested for eQTL associations are described in **Supplementary Table 1**  Click here for additional data file
Genes (202): HOXA1, THEMIS, IFNGR2, TXK, CD58, FCRL2, SOX8, CTSH, PRXL2B, IRF8, RCOR1, BCAS1, ETS1, MAP3K14, CLEC2D, FUCA2, KEAP1, PKIA, SLAMF1, IL22RA2, MPHOSPH9, SLC9A8, B4GALT5, C1orf52, HHEX, CD6, HDGFL2, NR1D1, RBM43, PUS10, MARCHF1, VCAM1, PLXNC1, ZNF438, SYDE2, RGS1, CD40, CLCN6, SPRED2, JAK1, JADE2, CXCR4, CNR2, CLEC16A, TRIM14, ENTHD1, SP140, INTS8, EPS15L1, AFF1, TNFRSF1A, PLEK, UBXN6, DDX6, DRAP1, DIPK1A, PTPRK, LEF1, GFI1, STAT3, LY86, TNFSF14, SLC30A7, IKZF3, NSL1, ZFP36L2, ARHGAP27, CBLB, TRIM71, TIMMDC1, CD226, RREB1, PRDX5, OS9, TNIP3, EXTL2, SLC6A16, LBH, INAVA, CHST12, UPK2, CDHR3, ZMIZ1, PRR5L, CD37, RMI2, RHOH, HBS1L, TOX2, COPB1, TENT4A, IL7R, IKZF1, ATXN1, TBX6, CCDC88B, FOXP1, BCL9L, IMPG2, SLC9B1, IFI30, CD48, NLRC5, ANAPC1, RASGRF1, RGS14, MYB, TNFAIP8, ZBTB38, ELMO1, MTHFR, ZNF365, PDE4A, EOMES, ZBTB7B, BCL10, CAMK2G, SLAMF7, NCOA5, KPNB1, SLC2A4RG, SH2B3, SAE1, MERTK, CD86, PITPNM2, ALPK2, NGRN, ESPN, NPEPPS, JARID2, TCF7, PHLDB1, GATA3, TYK2, LRRIQ4, RUNX3, FCRL3, ZFP36L1, TGFBR3, TAGAP, IL2RA, MALT1, ZC3HAV1, RBM17, VANGL2, CD5, BATF, NCF4, PVR, EVI5, LRRC34, ASF1A, IRF5, L3MBTL3, LTBR, CMC1, FBXO48, SMARCA4, ADO, IQCB1, ADCY3, CCR4, GRAP2, ABI3BP, WWOX, BATF3, GRB2, NDFIP1, KCP, MYBPC3, PHGDH, BCL6, ZNHIT3, ETV7, LCK, RAD51B, MPV17L2, TRAF3, BACH2, CSF2RB, PPA2, LPP, CIMAP1B, TET2, SYPL1, VMP1, EXOC6, JAZF1, CXCR5, FAM76B, SPRY4, PTGER4, FRMD6, SOCS1, CD28, STAT4, CARD11, GNG2, CD200R1, UBASH3B, MAPK1

Column: DataSheet_2.xlsx-Supplementary_Table_3-Supplementary_Table_3_Gene_Expression_Probes
Caption: LCLs. All 229 MS risk SNP:gene pairs tested for eQTL associations are described in **Supplementary Table 1**  Click here for additional data file
Genes (8): ZC3HAV1, RCOR1, TBX6, RPL30, CD40, ADCY3, IRF5, TRAF3

Column: DataSheet_2.xlsx-Supplementary_Table_6-Unnamed_2
Caption: LCLs. All 229 MS risk SNP:gene pairs tested for eQTL associations are described in **Supplementary Table 1**  Click here for additional data file
Genes (68): ADO, NDFIP1, SP140, FCRL3, RCOR1, IFNGR2, GFI1, MALT1, CIMAP1B, MYB, RMI2, TGFBR3, SLAMF7, PKIA, IKZF3, MARCHF1, MTHFR, CTSH, ASF1A, ETV7, EOMES, NR1D1, PDE4A, CD226, IRF8, CD37, IQCB1, LRRC34, WWOX, CD48, SLAMF1, NSL1, PLEK, SAE1, SLC30A7, CSF2RB, DIPK1A, ADCY3, KEAP1, VMP1, ELMO1, SMARCA4, IRF5, TBX6, IFI30, JADE2, GRB2, IL2RA, OS9, PVR, NCOA5, LTBR, RHOH, TRAF3, IKZF1, CLEC2D, CD58, PTPRK, UBASH3B, TNFSF14, CD86, RGS14, MPV17L2, TCF7, ZNF438, TNFAIP8, LRRIQ4, SLC9B1

Column: DataSheet_2.xlsx-Supplementary_Table_6-Unnamed_3
Caption: LCLs. All 229 MS risk SNP:gene pairs tested for eQTL associations are described in **Supplementary Table 1**  Click here for additional data file
Genes (68): GRB2, CIMAP1B, SLAMF7, ZNHIT3, CSF2RB, DIPK1A, OS9, CLEC2D, JADE2, GFI1, EOMES, RMI2, ETV7, CD37, SLC9B1, PDE4A, TCF7, SAE1, TBX6, MYB, IRF5, NR1D1, FCRL3, IKZF1, IFNGR2, LRRIQ4, ASF1A, LTBR, LRRC34, VMP1, NCOA5, RHOH, CD48, TGFBR3, MALT1, ADO, IFI30, NDFIP1, MPV17L2, UBASH3B, RCOR1, CD86, IL2RA, IKZF3, ELMO1, NSL1, WWOX, SLAMF1, PKIA, ADCY3, PLEK, CD226, TRAF3, SP140, RGS14, PTPRK, CD58, ZNF438, CTSH, MTHFR, PVR, SMARCA4, IRF8, IQCB1, TNFSF14, SLC30A7, TNFAIP8, KEAP1

Column: DataSheet_2.xlsx-Supplementary_Table_10-Supplementary_Table_10_The_eQTL_effect_of_of_seven_MS_risk_loci_on_eight_genes_in_LCLs_of_the_WIMR_cohort_in_serum-containing_medium_SCM
Caption: LCLs. All 229 MS risk SNP:gene pairs tested for eQTL associations are described in **Supplementary Table 1**  Click here for additional data file
Genes (7): IKZF3, CD40, TBX6, ZC3HAV1, IRF5, TRAF3, RCOR1
